Paper: PMC13748561
Source: Rummagene, which extracts columns of genes from supplementary tables. Genes are given as human symbols even where the study used another organism, and not in the table's order.

Column: 42003_2026_10690_MOESM4_ESM.xlsx-Supp_Table_9-Unnamed_12
Genes (6): RDH8, NLE1, DOCK2, STBD1, SLC5A3, THAP9
